Gene lists read by software from the paper's tables and supplementary files (Rummagene). Names were converted to human gene symbols, whatever the organism studied; row order is not kept.

Genes (497): CECR2, TMEM47, VGF, COL4A6, MT1G, SLC8A2, POU2F3, RASGRP4, TNFRSF11A, STRC, SCAPER, HERC4, NOTCH3, C1orf116, TMEM178B, LUZP2, OTOGL, MPV17L, B3GNT4, STXBP2, ZG16B, PKD1L1, GYS1, CPA5, SFTPD, DGCR6, DNAH5, SOCS7, BEST3, NAP1L2, CDON, CTAGE6, TSSK2, CCER2, KRTAP4-9, TMEM63C, MYCT1, GAS2L2, COL5A3, XIRP1, PDK4, GJB5, TTN, KRTAP1-3, MLF2, CAPN12, ATP6V0A4, GFI1, MYOCD, EP400, CDH1, NPIPA2, TMEM171, NBPF20, PCGF2, ADGRD1, COL13A1, SHE, KRTAP1-1, CPNE4, SBNO1, PCDH10, INHBE, HSPB7, LIPH, FRMPD3, SLC22A13, PCDH17, CSF2RB, GRIN1, GATA4, MAJIN, IGSF8, RGL3, KNDC1, FOXA1, GAL3ST1, DUOX1, TGFA, DHX32, CYP4F11, WNT4, HNF1A, TPSG1, DGKG, LOXL4, CNGB1, SLC6A4, FBXW10B, F2RL3, AKAP7, SYNE1, PORCN, MFSD6, SPRN, LNX1, EPHA6, DLX3, KCNS2, FGL2, ZNF432, C6orf132, CYP2E1, GJA5, CLDN7, RAPH1, GTF2H2C, ATG9B, CYP1A1, RNF144B, GZMK, NDNF, SMCO3, ICAM5, PIP, LIF, JAKMIP1, HOXD10, KL, TRIM10, APOC3, PNPLA5, SST, TCAF2, BNIP3, DPT, MYH4, ZIC3, MYB, ILDR2, KCNB1, P2RY6, LOC102723475, OR2AE1, CHST1, TNFSF4, PLK5, AGMO, GOLGA8K, MFAP3L, DAW1, NUTM2G, CACNA2D1, CCSAP, UTS2B, WNT7B, GPR27, AHSG, CFAP65, POU4F1, PRLR, SH2D5, CPLX4, CCBE1, TSACC, GOLGA8M, RAP1GAP2, PARM1, PRKCH, ACTN2, SIGLEC6, COL6A6, NRG4, KRTAP4-12, TMEM191C, SERPINB7, ANGPTL6, NPY1R, TMEM184A, H2AB2, CREB3L3, ALMS1, CASQ1, TMEM225B, DPYSL5, NRAP, PDE1B, FILIP1, SLC22A31, ZSWIM2, ULBP2, FCRLA, SLC6A17, MAP3K21, MYO16, ANGPTL1, CABP1, SPATC1L, HOXC13, SLITRK1, RELN, CLEC12B, CCNP, CD177, PFKFB4, ATRNL1, SCN4A, CD163L1, BAIAP2L2, TP53TG3F, TPPP, GALNT18, MGAT3, MYBPC2, INA, VEPH1, SERPINB12, MAP2K3, PCDHA10, CDK18, DIAPH3, ACKR4, TTBK1, ESM1, TCHH, SERPINE2, FREM2, CLDN3, LARGE2, SLC6A1, STXBP6, DUXA, OR51E2, NLRC3, SLC16A6, KLB, PLCH1, CAMSAP3, PLCB1, C10orf143, NTF3, GJA9, ATP1A3, TMEM245, SLC17A9, KCNG3, SYNPO2L, OLR1, PPP4R4, RFLNA, SRGN, ABCC8, SLC1A1, CDH3, ZNF536, MAFA, IL16, CST2, OR3A2, TC2N, MUC3A, C10orf95, DRD1, ERBB4, FABP1, ERN2, CLDN2, CST4, CXCL14, FBXO47, PCDH11X, SRCIN1, RSPO4, MYT1, GPHRB, IQCJ-SCHIP1, SLC9A2, FZD10, DNAH11, PNMA3, CIMIP6, LHX4, INAFM2, DOK7, DIRAS2, PRL, MPZL3, RBMXL2, RYR2, ADM, FBXL16, PCDH11Y, RECK, RBM20, CDK5R2, LRRTM3, GABRA5, FLRT1, IL13RA2, ATP1B2, PTPRH, JAG1, SEMA3E, DPYSL4, CAPSL, RXFP1, SPRED3, ADAMTS8, DCAF17, CKMT1B, SDK2, FOXE1, DDX4, PERM1, SOX8, TMEM74B, RBP2, P4HA2, MMS22L, ZP1, EXTL1, ZDBF2, OTOF, ZMAT1, PTGES3L-AARSD1, CD79A, SYT5, HLF, HTR1F, UPK1A, DIPK2B, FRMPD4, CDH15, SLC12A8, PDE4C, UNC5C, SPEF2, SHISA7, CASKIN1, ARK2C, GPR63, GPR146, S1PR3, ADRA1D, LRRN2, CLEC19A, NOG, ZPLD1, HID1, GREM1, CEP350, LAMB4, SPAG4, BEX1, FGF11, ACOT12, PRR5-ARHGAP8, PPP1R3B, ADCY10, KNSTRN, HPCA, ADAMTS15, LRRC4B, HRC, TBC1D4, FMO2, CACNG8, LHFPL1, ATOH7, ANGPTL4, CCL28, ADPRHL1, IL1B, NALF2, C5AR1, SPDYA, HSPA2, SEMA3D, CDRT4, NXF3, KRT81, LIN28B, BICDL2, IRS4, SLCO4A1, NEXMIF, RNF39, FKBP6, RTL9, KNG1, PCDH15, KCNJ6, ZNF493, ZNF541, RHBDL2, PKDREJ, EML5, FOXD4, SERF1A, SMPD3, ATCAY, APOOL, MNMIP1, BCAS1, GHR, ERVV-1, CNTN3, CNPY1, TP53TG3D, LAD1, TMEM190, GP5, PDE9A, BPIFB1, OTC, PAPSS2, ADGRF3, LMTK1, CABP4, RERGL, NR5A2, PNPLA3, TAS2R3, IGSF9, GREB1L, TMEM132B, STYK1, FAM43A, CCDC171, USP49, ANKRD30B, LTB4R2, MARCHF10, MMP25, PVR, MPP3, RAB40A, LYVE1, RAP1GAP, KCNK6, ADCYAP1R1, ARFGEF3, SLC26A4, MAL2, CLEC12A, RGS7, CALY, MACC1, LIPF, COLEC10, FAM43B, WNT11, CSNK2A3, SP6, SPTB, TMPRSS15, PRKCG, PPP1R3C, PHF21B, AGBL3, ALOX15B, ZSWIM9, CSF2RA, PIP5K1B, ZNF728, HTR6, CYP26B1, AARD, GZMB, SHROOM3, FCHO1, FGF2, PPP1R3E, PADI2, GDF6, CCDC116, GNA14, ACP3, ERC2, QPCTL, MAL, SLC18A3, CACNA1B, KRTAP5-8, SHCBP1L, ERO1A, ANO4, BEND3, OR2A14, CD36, EEF1A2, TECTB, FANK1, ZNF710, KCNK4, CP, HBA1, KRTAP4-7, CST1, ARSK, NPIPB15, NEFL, RPS12, KRT38, HPS5, PCOLCE2, TLR7
Column: ADVS-9999-e78203-s002.xlsx-Sheet1-P12_up

Genes (372): DBNDD2, TMEM59L, BRICD5, RIMS4, ADAM33, SPOCK2, KISS1, DTX4, HES5, ITPKA, MLXIPL, GDF15, TIMP3, HRK, HEBP1, MADCAM1, IGLON5, PTGS2, C19orf18, H2BC21, TMC5, FMOD, TSPAN7, NIBAN3, SLC6A12, OTOA, F2, TIGD3, LYSET, MPZ, FMNL1, FABP3, MYBPH, POSTN, ARRDC4, HSD3B7, MAGEA12, UCP2, ALDH8A1, FAM174B, RPP25, PTGDS, TAC1, AQP8, APOD, AKR1B15, SH2D6, PGM2L1, CENPS, ST6GALNAC6, B4GALNT4, AKR1B10, CREB5, SYN1, CNN1, ENTREP1, TRIB3, PLAAT2, MEIS3, CCL25, LIPG, C9orf43, MEGF6, H2BC12L, ARHGAP27, CLEC2B, PODXL, GALR2, ICOSLG, FNDC10, TTC9, RDH8, NOP10, USP2, CNDP1, C11orf96, MISP3, CRYM, INSYN2A, ITGA3, DUSP9, IER3, MCF2L2, FOLR1, IL36RN, H2AC25, H2AC19, RHD, MYOC, CATSPERG, HSPB3, PTGDR, SYN3, BGN, KPNA7, CREG2, DNAH9, SPACDR, CCL26, CBR3, GADD45G, ACOT4, RTN4R, PTGER1, FOLR3, FAM81A, H2AC8, SPTBN5, TIMP1, ACSS2, ARHGAP26, HSD17B6, CIART, NKAIN1, LGMN, FLVCR2, THY1, CARD14, KRT3, SEC11C, NANOS1, DMP1, BHLHE40, RHCG, HCST, AKR1C2, EGF, OSBPL6, H4C5, HSPA6, VSTM2L, EPYC, TNFSF9, SOX13, ZMAT4, KCNN3, ITPR1, SYN2, KIRREL3, INHA, BMPR1B, SDCBP2, HSD17B7, AANAT, DYNC1I1, GCKR, EPHX4, HAGH, EIF3CL, GPRC5C, WNT3, PRSS22, ASMT, GMFG, DMKN, SLC25A41, MT1X, FTL, TMEM273, BAIAP2L1, ACYP2, CSTB, NSG2, TSPAN1, MAP7D2, H1-2, KCNK3, CALHM3, SMIM43, SERPINC1, GCNT3, BHMT2, C1QL1, H3C10, IDI1, UBE2F, RHOC, H2BC4, GALNT12, S100P, BATF2, GOLGA7B, MYLK2, AOC2, RARRES2, SLCO4C1, CLIC6, CHKA, AZU1, SPARCL1, SLC12A6, CABCOCO1, SULT1A1, RETREG1, FRMD3, MMP28, MCAM, FADS1, C2CD4B, TAF11L11, KRT18, VWA5B2, AKAP6, SLC16A11, PTGIR, CGNL1, VWF, DEPP1, SNX31, TIPE3, TTC9B, PIERCE2, TBC1D8, SAT1, MISP, RPH3AL, VEGFD, ACSL3, KCND3, ABO, SFN, GAS6, FAM89A, TNMD, ALDH1A3, DRC11, CCL3L1, TRIM7, RIMBP3B, LGALS4, GIPR, MCF2L, H2BC11, H4C4, H2BC15, ADGRG1, FSHR, LYNX1-SLURP2, CHRD, AGT, UPK3B, IGFBP3, ATP6V0A1, HEATR4, WARS1, MAB21L3, G0S2, ALOXE3, RAC2, AIRE, FADS3, BHMT, FAM167B, NRL, SQLE, CATSPER1, ELN, CELF5, PCSK1N, ANO1, PRR5, PIK3IP1, NTRK2, SDS, GAL, NRARP, H2AC6, PBX4, NPTXR, SLIT1, FAM241B, H4C8, JPH3, CIB3, ATP10A, TMC7, CLEC2L, MSLN, KRT12, RNF157, SLCO2A1, ZNF365, CKS2, MAP6, PAWR, BEX2, RASL12, CST6, SCG2, BCAS4, SUN3, ABCA6, ABLIM2, DHCR7, POPDC3, CA4, CNGA3, DDIT3, CFD, ABCC6, SLC25A18, SERPINA12, PLPPR3, SLC22A14, OSTM1, JCAD, SERINC2, SLC3A2, HAPLN3, CRYAB, TTLL9, SLPI, IL15RA, RRAGC, SLC45A2, IER2, H2AC20, H2BC8, H1-4, RASSF7, AGXT, COX7A1, PLA2G3, TPST2, NUPR1, GNG11, DDN, RYR1, CCNE1, TRIM54, OAZ1, KIAA0319, FASN, RAMP1, MVD, MYL9, RIPK4, COX4I2, HS3ST2, SLC7A7, HTRA3, LMO2, MMRN2, GPR150, SLC30A3, MATK, REEP1, H2AC18, MYRFL, AMH, FBLN5, TLL2, APOL3, EDNRB, F11R, TMEM51, RASA4, ERFL, DNAJC12, JAG2, NSDHL, RADIL, RABAC1, KRT79, EVI2A, CTRB2, ADM2, ZNF860, DYNLT2B, H4C9, LCN1, SGCA
Column: ADVS-9999-e78203-s002.xlsx-Sheet1-SOP_up

Genes (329): RTL5, OR5P3, IGSF3, IL1RAPL1, HFM1, CLDN4, H4C6, SLITRK4, WNK4, SMO, TNFRSF6B, TMEM25, ZNF185, C3orf70, ESRRG, CYTL1, CD7, AIF1L, DUSP2, SPATA22, PTGDR2, PLCL1, IFIT1, DRP2, CCDC85C, SLC20A2, SHC2, GRIN2D, CRACD, KLHL4, TCEAL7, DDX43, ADAMTS18, DES, SULT1E1, FAM53A, ETS2, LGI1, HOXB7, RIGI, DOC2A, FLRT3, SFMBT2, SOX9, CGRRF1, ANKRD20A1, CPE, CLEC16A, SLC2A12, TMCO4, SECTM1, SFRP1, ZSCAN23, LMAN2L, AQP5, PPP1R1B, ZNF233, KDM5D, ETNK2, RAB9B, TMEM200A, H3C6, ZIC4, RAB15, GRK6, NDUFA9, CADM1, TMEM52, PCDH7, HSFX1, LRTOMT, ADGRL3, CSDC2, MBP, MDFI, FBXO2, TM4SF18, TMEM132D, PARP11, PTN, TCF7L1, USP9Y, RBP1, INPP5A, PEG10, ABCA3, CDKN1B, SLC5A3, ZFY, TMSB15A, PKNOX2, MLLT11, AGRN, KLHL5, DACH2, CRMP1, PLVAP, SALL2, LRRC56, DBNDD1, ARG2, HOXD4, GATA6, CD24, PHGDH, AFAP1, XKR6, PPT2, ITGB4, ZFTA, HSPE1-MOB4, HCN2, LRRTM2, GJC1, ARAP2, ITM2A, SH3BGR, CD274, IGDCC4, SVBP, MEX3A, TUFT1, IRF6, CASP2, WWC3, C19orf33, UTY, PDGFB, XKR5, C1orf198, MROH8, ELOVL2, GOLGA8S, NOL4L, GRPR, PLEKHG2, SLC7A5, MRPS6, NARF, MAPK8IP1, MYO5B, IRAG2, NNAT, PDGFD, PRKCI, ACOT1, MGAT5B, TPRN, ZNF488, TOP6BL, NRK, USP18, ATP1B1, PIN4, DNAH3, SURF2, MVB12B, STMN3, RPL31, MYLIP, PSAT1, TRIM67, PLEKHG5, ISG15, ST8SIA6, CLIC5, ABLIM1, MAP2K6, ZNF346, ATF3, FNDC5, TMC6, HSPB6, OVCH2, PDCD1LG2, CYP4X1, PLEKHH2, BEX4, ARHGEF16, HECW2, TMCC2, PICK1, HSD17B2, MARCKSL1, LRRC37A, BCL11A, CLEC18A, TAF7L, GSDMC, ISL2, HOXB3, CSMD1, CNKSR1, SYTL5, CLDN11, SLAMF7, BAMBI, PRAG1, MMP23B, EZR, H1-3, NFE2L3, ANKRD18B, KIAA1549L, GATA3, MN1, CLEC14A, NEO1, CLU, TMEM35A, TGM1, OPN1SW, DNAH8, CRABP2, DCC, DISP2, EMID1, ARL17B, IL34, MMEL1, STK32B, RHOJ, PDE10A, EIF1AY, LINGO1, NR2F2, PALM3, NWD1, TMEM185A, RPS4Y1, GPLD1, CDH10, TLE1, FARP1, IGF2BP3, ODAD2, MERTK, DPY19L2, EMB, AFF3, ERBB3, GRTP1, PLXNA2, VANGL2, ADGRB2, GABRE, KSR1, HOXB8, PLS1, YWHAH, HOXA2, SBK1, FAM171A2, HOXB4, HOXA3, NR2E3, EXOC6, KRT8, VAT1L, CORO2A, NYNRIN, LRCH2, TAS2R13, JUP, CYYR1, PRDM16, NUP62CL, NEMP2, GDF5, MPP7, HOXC8, CLDN1, HOXB6, SHISA2, CD101, SKAP1, KIAA1549, NES, SERF1B, SPTBN2, LRRC4C, MYEF2, ESRP2, H3C7, LAMP3, HOXA5, ABCG2, LDB3, TMSB15B, C3orf52, SCAND3, ASRGL1, RASGEF1A, IGFN1, ASNS, SOX6, KRT19, NLGN4Y, CD93, PAFAH1B3, FSD1, TFAP2C, NUAK1, PLP1, DDX3Y, FZD2, TMEM221, SLC29A2, PECAM1, NPTX1, HTR1B, AJUBA, MAP3K9, TNFRSF25, PALD1, TRIM58, CADM4, COL18A1, GPC2, TMEM139, MMP24, TDRD1, SIGIRR, CFAP57, PEAR1, ZBTB46, DLG3, SERTAD4, KLF5
Column: ADVS-9999-e78203-s002.xlsx-Sheet1-SOP_up_SRA

Genes (302): HDAC9, TMEM237, CCDC47, SH3GL1, ZCCHC24, C11orf98, PLEKHM2, SMG6, GSAP, THOC6, ENO1, SLC66A1, ACTL8, CAPS, ELK1, VIM, ZNF664-RFLNA, SMOC1, C1orf105, TNFAIP1, TRIM22, BCL3, TMEM138, MAPKAP1, DTWD1, ADAM30, HOXA10, CSNK2A1, LDB1, GOSR1, CUL4A, SIN3A, PNPLA2, NPLOC4, RAD51B, CFAP54, FLRT2, APOL6, NAGLU, ADAR, FAM161A, MRPL55, LDHAL6B, DIP2B, TTC3, AVL9, ANKRD2, ZFHX3, SBNO2, RCAN1, LRP1, MAP3K12, CSNK1E, MRTFA, OTUD7B, AGER, RORA, AP2M1, ARL4C, MTCL2, MPI, VEGFB, ENO3, FAM193B, LATS2, CDK7, ZCCHC3, CCDC80, ZBTB4, HOXC6, ANKRD11, DPP9, KCTD10, UBE2H, WASF2, CHMP1B, TMEM127, PSMC3, PUM1, SMIM24, HSPA1L, ATF7IP, GTF3C2, EGLN1, SLC15A4, FLNC, KDM4B, CCDC9B, TMEM230, MDM2, LRRC41, ATN1, VPS53, ARHGEF10L, H4C5, KANSL3, LTO1, MTAP, UBE2L3, C6orf62, NEDD8, ARID1B, ATG16L2, MTSS2, PTMA, PLXND1, FOS, KPNA6, C19orf12, STAT3, ZC3H7B, SIT1, COMT, KIF3C, CHI3L1, NPB, PLXNB2, PEDS1, PSG7, HOOK2, DOT1L, WDR75, TLN1, SLC17A5, FCER1G, SMAD4, CPSF7, SLC9A5, OXSR1, LIMK2, LRRC49, CREB3L2, DENND2B, PPARD, BECN1, PHKG1, RRBP1, HOXB1, TCF4, PIP5K1A, PIP5KL1, SRF, SYTL3, TDP2, CUTA, B4GALT5, H2AC21, TM2D2, ACTR3, NUDT6, RNF114, PPOX, TRIM38, ELOVL6, BLID, PYM1, ISCA2, IMP3, BAG4, SWI5, NOD1, MAP1LC3A, NEK8, SDC4, STOML1, DDX60L, KAT7, CLIP1, NEK1, RNF185, FHL3, NFX1, MIDN, OPTC, HIF1A, BCL2L13, MXRA8, DEPTOR, DPYD, SPOP, TMEM119, IMPA2, POFUT4, CARS1, ZNF764, MAP1B, ATP5IF1, A4GALT, MSL1, SNAP23, CTHRC1, DCAF5, EIF4G3, SUN1, FGF7, PCNX4, REP15, ADAMTSL4, POLM, USP39, SLC2A10, GBA1, SNU13, IFIT2, RHO, UTP25, ARID4B, PHLDB1, UVSSA, SEC14L2, PACS1, STK11, ABHD4, FOXL1, ZNF281, STN1, TNRC6A, SLC25A45, LTBP1, AVPI1, SSBP2, NOTCH2NLC, GPR3, CRCP, RAB11FIP5, ZNF622, PPP4C, RSPRY1, PCNX1, ADGRF1, MNT, TAF10, SYT11, BMAL2, GPBP1L1, IFI35, PINLYP, SHC3, PXN, LACTB, ABCA13, RPS6KA2, EVC, ATL3, FTH1, PRXL2C, KLF16, ALDH16A1, RFFL, SMIM19, PHAF1, UBE2K, TBC1D10B, PEAK1, FRMD5, KLF13, POLDIP3, ZNF784, ZNF655, KIF5B, TRPC4AP, TMED10, PAQR6, KIRREL1, NFE2L2, TCEA3, TMEM212, SPTBN1, LPAR1, S100A5, NKAPD1, STAG1, SMYD2, CYB5R3, CDC37L1, PTPRM, SSH1, DYRK2, CARD10, THAP3, CEP20, FOSB, PFDN5, FNTB, H4C12, MRPL53, PLB1, ELOVL1, MLLT1, MRPL24, CAPZA1, PLAU, TRAFD1, SMDT1, TMED2, COMMD5, IL1R2, GNAQ, IRF2BP2, H2BC3, CFDP1, CLCF1
Column: ADVS-9999-e78203-s002.xlsx-Sheet1-SOP_H3K27ac

Genes (135): ZSWIM5, UBTFL1, TFAP2A, CDNF, DCAF1, CCDC158, LTF, GRM5, UBR3, KCNQ4, VDAC1, GRB14, CCK, PLD5, CFAP20DC, RGS7BP, CYP46A1, PTGER3, TEK, EREG, CFAP96, INHBB, CA8, CXCL5, PRKAA2, LHX6, CHRNA1, RBM24, CAMKV, ADAMTS20, PCDH12, EPGN, SLC38A4, GRIP2, OLFM4, TLL1, FGFBP2, GALNT13, PI15, EBF2, FOXD4L6, GPR55, BEGAIN, FAM184B, PRAME, GPR132, SLC10A4, RASSF6, PCDHAC2, KCTD16, DUSP4, SPMAP2L, LEFTY1, ABHD14A-ACY1, GPR155, EMILIN3, PPP1R1C, ART3, STMN2, LRP2, KCNQ3, MYO3A, PPP1R3G, JPH1, ZYG11A, TRIM71, RIMKLA, IL12A, PTH1R, MMP3, FGB, ADRA1B, ARTN, GAD1, RAB3B, CDHR4, POU3F3, COBLL1, POU3F2, HEYL, CFAP144, ADGRV1, MAK, IAPP, SRSF12, PRKCD, PDE1A, ABCC9, B3GAT1, DSC3, PF4V1, SLC25A2, ROS1, UBE2U, PCDHA13, NOSTRIN, DNAJC6, WDR49, TEX15, LY6K, IGSF9B, DNAH12, SLCO1A2, MAB21L1, NEBL, PDK1, APLN, DNAJB4, TIGIT, MROH7, KBTBD11, B4GALT4, CLVS2, MTCL1, ATXN7L2, PCDHB8, KIDINS220, F3, SLC1A7, LHFPL4, PTGS1, ANKRD37, CALHM4, THSD7B, BTC, PLPPR4, VIPR1, ELAPOR1, CACNA1D, KLHL30, SMCO4, ANKRD18A, SLC6A11, SLC35B3, CTNND2
Column: ADVS-9999-e78203-s002.xlsx-Sheet1-SOP_LAD_loss_P12_up

Genes (100): CHCHD10, CHRNA3, RIMS3, HPCAL1, AFAP1L1, LEPR, ECEL1, HES6, HEY1, GABRR2, CNGA1, COL11A1, SCGB3A2, FBLL1, APOB, ARL4A, LY96, INO80C, KCNMB1, MEIG1, ASIC5, PCDHB2, GLDC, MMP11, MOCOS, PCSK9, GRB10, SLC22A1, HGD, TTR, ODAPH, ITIH1, PHYHIP, POU2AF1, FABP5, TMEM154, PODN, SGSM1, FGF14, CYSTM1, MMP8, THRSP, LMOD3, SLC10A5, FGF17, MATN3, ITGA8, NALCN, HAVCR2, BEND7, OCIAD2, DUSP26, PCED1B, SPATA12, TIMP4, CRYBB2, DEGS2, CITED4, HMGCR, SCRG1, UQCC5, KLF17, GREB1, FRZB, ADH4, DENND3, RRAGD, AHNAK2, FZD4, WNT2, SLC22A3, MFSD2B, MCTP1, HACD1, RAB33A, SNORC, NPPC, COLEC11, CSTA, TRIML2, DMTN, NECAB2, OSGIN1, MMP1, BICDL1, ATP6V0D2, DCSTAMP, SLC9B1, CDX1, GNAZ, SULT1C2, DHRS9, NUDT14, MSMO1, PLA1A, SCD, TBC1D7, ANKRD6, OSBPL10, DCLK2
Column: ADVS-9999-e78203-s002.xlsx-Sheet1-SOP_LAD_loss_SOP_up

Genes (108): PLPP3, SOX11, ZBED2, AK5, CTSH, PLK2, FNBP1L, RAVER2, FAM169A, PTPRZ1, PDLIM3, CELSR2, SH3BGRL2, SDK1, DCK, ZIC2, FBN2, UCHL1, DENND5B, POPDC2, ST6GAL2, VCAM1, MTUS1, SCHIP1, SP140, ZNF853, TNNC1, KIF26A, COPS9, AMIGO1, TTC29, SDC1, REEP2, CTPS1, ZNF704, ARAP3, SLC4A4, TMEM200C, ADAM19, ECRG4, LRRC7, SOWAHB, PURG, CHMP4C, C1QTNF2, FAXC, CXXC4, HS6ST1, CHRM3, MECOM, HTR2B, RARB, RANBP17, SEMA3B, NIPAL4, ANXA3, ADAMTS3, MYH15, STAB1, MTMR7, PRSS35, EDNRA, PDE8B, EXTL3, E2F5, INSYN2B, PRKG2, NOX4, SEMA6A, ZIC5, FAM107A, XIRP2, GLI2, BIVM-ERCC5, CNTNAP3B, LZTS1, STRBP, SUSD4, CNTNAP3, CCNJL, GAP43, BSN, PODXL2, CXADR, CYTIP, MAN2A1, NKX6-1, FGF18, SCN3A, ARHGAP28, SERPINI1, FAM107B, CAMK4, TOX, C1QTNF7, LYPD1, ST6GALNAC3, RNF182, CPEB2, CAND2, CCNC, GLCCI1, LDB2, TRHDE, C11orf87, CYRIA, DOK2, DSG2
Column: ADVS-9999-e78203-s002.xlsx-Sheet1-SOP_LAD_loss_SOP_up_SRA

Genes (56): ANXA4, NDUFS5, SUCLG2, DIPK1A, DCBLD1, ERCC5, CSNK1A1, SCARB2, EDEM1, BNIP3L, MIA3, SRSF4, CAP1, MKRN2, MDFIC, DSE, TOP1, SLC6A6, FGF20, COPS4, LMCD1, IBTK, RNF217, TREX1, SH3BP5, FABP6, AMN1, PRR16, ZHX3, RNF145, PICALM, PPP3CC, ZBTB20, FSCN1, RAF1, GRAMD2B, PXK, GABRB1, DDX10, EFR3A, GLIS1, SP100, CSTF2T, TMEM43, ATP6V1A, GPX1, TRIP12, SEPTIN11, SNX25, LRP2BP, ATP10D, TBCK, GNA12, SUMF1, PCBP1, SORT1
Column: ADVS-9999-e78203-s002.xlsx-Sheet1-SOP_LAD_loss_SOP_H3K27ac

Genes (169): KCNC3, COL4A4, PSG1, P2RX5, PPP2R2C, NRCAM, ARHGDIG, ANKFN1, ACAN, HKDC1, MOV10L1, RPTN, C9, PPP1R14C, ATP1A2, ERICH5, CFHR1, IL36B, TNXB, WFDC1, OSTN, KRTAP3-2, KRT15, IGF2, CDHR1, VTN, KRT32, MASP1, SYNGR2, ADGRF4, TSPAN8, KRTAP1-5, MGAM, FOXS1, TINAGL1, MYL4, CCL13, MUC12, GABBR2, SMIM10L2A, RRAS2, TREM1, NSG1, MT3, CKB, HTR2A, CA9, GPR78, S100A3, FOXH1, SERPINA9, SEC14L4, RHPN2, TRH, RBP4, RGS11, FRRS1L, PTX3, ISM2, SLC24A3, HLA-G, ADAMTSL5, TFPI2, ANGPT4, ZNF469, BARX1, CD22, KRTAP2-3, PAPPA2, SLC2A5, CEMIP, CHD5, SERPINB10, SULT4A1, FJX1, LPO, TCAP, MYOM3, KCNA1, CD55, SNCG, LCNL1, LEP, PSG9, PIEZO2, IL20RB, KRTAP5-9, TENM1, DHRS2, RIMBP3C, SAA1, GCOM1, MFAP5, MYH14, RSPO1, PTPRR, TRIM29, FAM167A, ITIH5, SPINT2, L1CAM, SLAMF9, MROH9, IGSF9B, ADAP1, SPMIP6, KRT34, CGREF1, VLDLR, DCDC2, IGFBP5, TFR2, OLFM1, AADAC, TMOD1, ARHGEF4, COL4A3, FTCD, TMEM151A, PANX2, LRRC2, ACTC1, C19orf81, TMEM88, COXFA4L2, ADRA2C, CDH6, OAZ3, RAET1E, PRSS3, MT2A, CCND2, CACNA1H, ENTPD2, RDH5, TRNP1, IGFBP2, INSYN1, LRRC10B, DKK1, FGF16, PTPRB, GRK5, ANXA10, PSG5, CRLF1, TRPM8, IL33R, FSTL3, TNFSF18, SPON1, S1PR5, PPP1R9A, C10orf90, FIBCD1, GPC3, S100A4, UNC13A, JPH2, ULBP1, PRELP, BRSK2, EGFL7, PDZD4, IGSF23, IL26, ALPK2, SIK1, CNNM1
Column: ADVS-9999-e78203-s002.xlsx-Sheet1-P12_up_SOP_up

Genes (49): SLC24A2, CPA2, THEMIS, ANKRD1, TSPAN13, DMD, LONRF2, IGF2BP1, DIO2, AJAP1, PSG4, BCHE, OR2A42, HS3ST5, CASS4, LGR5, ROBO2, BDNF, ASB5, IL7R, HOXB9, ST8SIA2, FLT1, NLRP10, ADGRG6, SLC16A12, CHRNA7, GRIK2, PADI1, IL9R, EPHA5, ADGRF5, DLGAP1, FOXF1, TCF21, F10, AP1S3, IRAG1, SCN5A, SYT1, KRT80, RTKN2, TRPC4, B3GALT2, NOS3, DIPK1B, SSTR1, SYT16, NCKAP5
Column: ADVS-9999-e78203-s002.xlsx-Sheet1-P12_up_SOP_up_SRA

Genes (11): CETP, SHISAL1, PSG2, CORO6, SNX1, TIPARP, TXNRD1, C12orf76, ATP13A3, LAMC2, ERCC6
Column: ADVS-9999-e78203-s002.xlsx-Sheet1-P12_up_SOP_H3K27ac

Genes (34): TAGLN, MELTF, SDC2, DLL3, DYSF, SYNGR1, COL8A2, CPA1, MAP3K7CL, GPRC5B, ASPN, USP44, CSPG4, AVEN, FBLN2, CIB2, PALM, COLGALT2, FRY, HAPLN1, ITGA6, LSAMP, ABCG1, H2BC9, KRT16, EPB41L4B, DEF6, COL4A2, KLHDC7B, EFNA1, HES4, CDH4, AMIGO2, MFAP4
Column: ADVS-9999-e78203-s002.xlsx-Sheet1-SOP_up_SOP_up_SRA

Genes (12): CTSD, CCPG1, ORAI3, BFSP1, ISG20, FAM180A, CFAP45, NHERF2, TBC1D2, CHRDL2, GSTO1, NMB
Column: ADVS-9999-e78203-s002.xlsx-Sheet1-SOP_up_SOP_H3K27ac

Genes (5): ADAMTS12, HOXB2, FGD6, MALL, TMEM92
Column: ADVS-9999-e78203-s002.xlsx-Sheet1-SOP_up_SRA_SOP_H3K27ac

Genes (36): ABCB11, BST1, ERFE, SCIN, TPD52, CPA6, OLAH, CDS1, LYPD6B, C2orf72, SFRP2, C8orf34, GCNT4, AK4, KIF1A, SPINK1, SYBU, ALS2CL, TMEM236, MMP10, CRHBP, IL33, ERICH2, STC1, UCN2, ARC, TTC39A, SBSPON, MGLL, SAMD5, NEB, MUC13, AFP, HSPB8, UPK1B, LGI3
Column: ADVS-9999-e78203-s002.xlsx-Sheet1-SOP_LAD_loss_P12_up_SOP_up

Genes (22): FAM162B, SUSD5, OXTR, EDN1, COL19A1, VWDE, ADRB2, TRIM36, WNT16, DYNLT5, FGD4, ASXL3, HHIP, PDE3A, PNLDC1, KIT, SHISA3, F2RL2, SH2D4A, ANKRD33B, PKP2, F2R
Column: ADVS-9999-e78203-s002.xlsx-Sheet1-SOP_LAD_loss_P12_up_SOP_up_SRA

Genes (6): TPD52L1, IGFBPL1, XDH, SEMA3F, MGST2, F2RL1
Column: ADVS-9999-e78203-s002.xlsx-Sheet1-SOP_LAD_loss_SOP_up_SOP_up_SRA

Genes (23): MARCHF4, IGFBP1, COL4A1, NTN4, PRR15, KCNJ12, TRPC6, ALDH3A1, ESAM, RIMS1, COMP, KRT7, SERPIND1, PERP, PLCH2, AFAP1L2, MEST, PLAT, SH3TC2, PPP1R14A, CPA4, SCUBE3, KRT14
Column: ADVS-9999-e78203-s002.xlsx-Sheet1-P12_up_SOP_up_SOP_up_SRA

Genes (7): GLRX, RGS4, KRT33B, MYOZ2, ANXA8, CDA, ABI3BP
Column: ADVS-9999-e78203-s002.xlsx-Sheet1-P12_up_SOP_up_SOP_H3K27ac

Genes (12): PCDH1, STAC, SLC38A1, EFHD1, MGARP, LIMS2, NEFM, C5orf46, ITIH3, CORIN, SCN9A, ABCA4
Column: ADVS-9999-e78203-s002.xlsx-Sheet1-SOP_LAD_loss_P12_up_SOP_up_SOP_up_SRA

Genes (567): BRD2, EVA1A, ADK, UGDH, AGPAT4, ACTL7B, SVIL, RTN4, JUN, SH3RF1, STOML2, RALA, UBE2V1, TOM1L2, CPQ, P3H2, SKIC2, TRAF3IP2, STARD13, RBM14-RBM4, SERINC5, KDM6B, FEZ2, UBE4B, MYC, TNS1, CNOT12, IQGAP1, DUSP6, ZNF212, ABCC1, ARHGAP1, PRDM1, MPRIP, HERC3, LRCH3, TRIM34, MAP4K4, LIMK1, BMPER, EHD2, CHSY1, EVA1C, PAF1, PREP, ACTN4, DEDD2, NPEPPS, RASA3, SLC9A1, LPXN, KICS2, ETV6, FOXO3, CD59, GBF1, NUMA1, FNIP2, COL8A1, CAPZB, FRMD6, YWHAG, COL16A1, BCL2L1, SKI, CEP63, HK2, GNPNAT1, MTHFD1L, NID2, HSPG2, MPG, GPR176, ENTPD7, DNAJB5, RAB31, MPZL1, TTPAL, TPM4, NPC1, KDM5B, TRIB1, LMNA, SCFD2, INSIG1, TGFB3, NCOR2, SEC22B, IGFBP4, SPIDR, EFEMP1, ARFGAP3, TUBA1C, MAP1A, AP2S1, MYOF, GPR137, NCOA4, KLF9, ACLY, ANGPT2, AHCYL1, GPCPD1, FAM50B, SMAD3, TNPO1, BLK, DDX5, SERTAD1, DAB2, SIPA1L3, NARS2, SPEN, EGFR, KCNMA1, H2AX, TMEM217, MYO1E, HNRNPH3, NOTCH2, FBXO32, TBC1D1, CREB3L1, EPHX3, NRP2, TRAM2, NEK6, CBLB, DUT, RGS1, FAAP20, MAP4K5, LAYN, ARIH1, MAP4K3, FN1, DST, STK17A, AXL, NAA20, MBNL1, ZNF217, ASB7, BAG6, TMTC3, MMP14, PFKP, PPP1R18, ATF4, LYRM1, DGCR6L, USP47, PHLDA3, SNX9, ANKRD30A, NFIX, ARHGAP35, PRKAG2, RAI14, ZMIZ2, IGF2BP2, CLIP2, NFE2L1, PAGR1, GDNF, EEIG1, WDFY1, ARMC5, PPIF, CDC42EP3, PARVA, NOTCH2NLB, CDC14B, FBLN7, PNKP, PHLDA1, HK1, GALNT10, LIMS3, TMBIM6, RSRP1, SIGLEC15, MCFD2, CNOT9, SMAD7, ZCCHC14, WBP1L, WDFY2, THRAP3, NSMCE2, BAZ2A, FNDC3B, SMURF1, EPAS1, COL14A1, NOTCH2NLA, RHOF, MRPS24, ZRANB1, LTBP2, KCNJ15, SYNJ2, ZNF706, MLPH, ANXA5, SPATS2L, ZBTB38, ZFP36L2, BRD4, SYNC, CFLAR, MTMR2, TBC1D2B, ATP9A, MED15, RERE, SH3BGRL3, CUEDC1, CDC42SE1, S100A11, THEMIS2, HMGA1, VAPA, MMP2, ADAMTS2, DOK1, NNMT, UFD1, CYB561, PTPRO, ALDH4A1, SERPINB6, GHSR, FLNB, DDR2, KRT23, LGALS3, OGDH, TRIO, MCHR1, SIPA1L1, ZC3H4, PTHLH, CD276, COL5A2, HIPK3, PRCD, GADD45B, TUBB6, BCL2L10, AFF1, LYPLA2, STRA6, SOCS3, MAPKAPK2, STX10, MUC1, FERMT2, KLHL38, XPNPEP1, IFNGR2, GPR68, MED30, FBN1, RNF24, EXT1, ARHGAP17, ZNF668, CREB1, PEX39, FEM1B, ZBTB17, CCNY, ETFB, PKM, DLGAP4, PGS1, ETS1, CTSB, CDH11, ANXA2, MLXIP, RPL41, PCGF5, GALNT2, EEF2K, RASAL2, PNMA1, EPS8, MEF2D, MXRA7, RXFP2, ZSWIM4, USP3, DIXDC1, LAMC1, MGAT1, PNKD, TSC22D2, NR4A1, IFIT3, SAP30BP, TGIF1, ACIN1, VCL, ELF1, FOSL1, TMSB10, PRRC2B, CNBP, COL6A2, SEC24D, SEC14L1, FUZ, BCL10, ZDHHC18, FTSJ1, HAS1, GAPDH, TSPAN2, CIC, PTPA, IL4R, FLAD1, TNFRSF1A, COPG1, CILK1, ZBTB43, PPFIBP1, TGFBR3, S100A10, CAST, PTP4A2, CHIC2, ZBTB7A, ANPEP, ZMIZ1, LETM2, ID3, DSTYK, CSTPP1, POP1, NAV1, IL6, CCN6, BCAR1, SLC16A3, OST4, NBR1, ITGB1, FHOD3, SZRD1, CDK17, COPS2, LRRFIP1, APPL2, RAI1, RUNX1, ENPP2, KLF7, ADAM12, RNF19B, SLC22A16, YWHAE, WWTR1, KLF12, FGFRL1, BIN3, PTPN1, LURAP1L, MICAL2, LAMA4, NFIC, MRPL14, SSR3, HNRNPUL1, DOCK10, GSK3A, TGM2, ZDHHC7, ESYT2, ADAMTS6, MED9, TNS4, CHST3, PSAP, FOXP1, HNRNPF, GPC6, GLUD1, PLD6, MSANTD3, RPL35A, RARA, MESD, RGS3, BBS12, LHFPL2, SNRNP35, CAVIN1, ZFP36L1, C1orf54, CORO1C, SPIRE1, TOM1, CELF1, HAPSTR1, PPP1R15B, CRTC3, RAB8B, VGLL3, PKIG, PDE4DIP, DUSP14, ABL1, ID1, SACK1C, PNP, LPP, CCN1, ARHGAP24, ENSA, KANK1, COQ8B, EMP1, GBE1, CD109, MARK3, LENG9, H3-3B, MRPL49, PACSIN2, CHD9, L3HYPDH, CCDC97, SMG9, VEGFC, MSH5, AKAP13, SMYD3, ACTN1, SPHK1, ERRFI1, PLEC, ATP2B4, CALD1, RXRA, CLMP, TPST1, GPX4, SRPX2, PALLD, BCL6, EFCAB11, ZNF366, SLC50A1, SHC4, HYCC1, SPC24, RHOBTB1, ADD3, ELK3, SCAND1, WDR1, RUSC2, IL1R1, SLFN5, ZNF331, ABHD2, GLS, CCN5, PALM2AKAP2, DUSP1, HABP4, TXN2, SUGCT, MYH9, TIAM2, CDC25B, RUBCN, PRRX1, VDAC2, RAPGEF1, SNAI2, PTPN14, PRKAR1A, BCLAF1, EPG5, GLIS3, COPS8, DRC8, LPIN2, CLIC4, ASXL1, SERP2, NFKBIA, TRIM8, KRR1, CD63, JMJD1C, ALKBH5, CASTOR1, RUNX2, ALCAM, PPP2R1B, ARHGAP22, ANK2, DUSP10, STPG4, SDCCAG8, ANO3, LYST, CENPT, ADAMTSL1, BMAL1, GCN1, SH2B3, CSDE1, NFIL3, MSN, MYO18A, SH3KBP1, CLTC, GRK2, PGD, NUFIP1, COL6A3, DDIT4, STARD3NL, PDLIM5, DENND10, PLD1, SMAD6, NIBAN2, ARL4D, TRAPPC3, PEX11B, NABP1, NDUFS8, ANKFY1, GTF2IRD1, STMP1, XRRA1, UBAP2L, CRISPLD2, CREB3L4, SMG7, TRIM25, ABL2, NRP1, BAG3, CALM2, MACF1, DVL2, BASP1, SEPTIN9, HIPK2, XKR8, SLC30A1, JDP2, ARID5B, RFX2, SND1, CDC42, PLEKHA2, RASSF8, PELO
Column: ADVS-9999-e78203-s002.xlsx-Sheet1-SOP_H3K27ac_SOP_BRD4

Genes (11): PMF1-BGLAP, ANK1, MAP3K14, TMEM156, MAMDC2, LRRC17, DKK3, MUSK, HHAT, BACH1, HOXB5
Column: ADVS-9999-e78203-s002.xlsx-Sheet1-SOP_up_SRA_SOP_BRD4

Genes (18): WEE1, RPL21, PTPRK, PIM1, HTR1D, CORO2B, STK40, ISYNA1, CEP295NL, NEDD4L, EDIL3, ITGA11, E2F7, APOLD1, ADAMTS14, ARHGAP23, MARCKS, EPHA2
Column: ADVS-9999-e78203-s002.xlsx-Sheet1-SOP_up_SRA_SOP_H3K27ac_SOP_BRD4

Genes (20): MFGE8, NR1D1, CDKN2B, CHRNA9, DBP, HMOX1, SLC26A9, FSTL1, MEDAG, FHL1, CDH13, TACC2, NPAS2, CMKLR1, TSC22D3, PHLDA2, DYNLRB1, LARP6, NANOS3, TXN
Column: ADVS-9999-e78203-s002.xlsx-Sheet1-SOP_up_SOP_BRD4

Genes (18): FST, DUSP5, CTSL, BRI3, C2CD4A, BPGM, PLAC9, SPMIP3, AKR1C1, SQOR, PMP22, ANXA1, UPP1, INHBA, MKNK2, CRTAM, S100A2, SYT14
Column: ADVS-9999-e78203-s002.xlsx-Sheet1-SOP_up_SOP_H3K27ac_SOP_BRD4

Genes (25): PRPS1, MYPN, LDHA, LOXL2, SYNPO2, CAPN15, PDE1C, EHF, NIPAL3, CTAGE1, P4HA1, USP53, AHRR, TNFRSF11B, WDR97, CCL20, PEDS1-UBE2V1, NPAS1, ARHGAP18, VSIR, ANK3, NXPH4, STC2, PSG6, DCBLD2
Column: ADVS-9999-e78203-s002.xlsx-Sheet1-P12_up_SOP_BRD4

Genes (29): PLCB4, VASN, DDAH1, TM4SF1, SGIP1, SLC7A14, TM4SF4, CD28, SAMD4A, INKA2, CDC42EP2, UACA, PAPPA, LRRC8D, CPEB4, PRG4, SMURF2, MYO1B, UBASH3B, STAT1, TEAD1, THBS1, SERPINB2, PLOD2, CRIM1, ADAMTS1, KRTAP2-1, PRUNE2, C11orf91
Column: ADVS-9999-e78203-s002.xlsx-Sheet1-P12_up_SOP_H3K27ac_SOP_BRD4

Genes (5): RGMB, CCND1, TGFBR3L, TM4SF20, KRT86
Column: ADVS-9999-e78203-s002.xlsx-Sheet1-P12_up_SOP_up_SOP_BRD4

Genes (14): TFPI, NPR3, PLIN2, NMNAT2, DGKI, SERPINE1, KCNE4, APOA1, SLC1A2, NGF, TMC1, GSG1, MYEOV, PKP1
Column: ADVS-9999-e78203-s002.xlsx-Sheet1-P12_up_SOP_up_SOP_H3K27ac_SOP_BRD4

Genes (78): NDRG1, ATXN7, ILKAP, MYNN, FAT1, EVI5, TRIM55, RBM27, ANKRD12, PER2, CXCL3, NAGK, ARL6IP5, USP4, TSPAN5, TP53BP2, ARRDC3, TMEM200B, SETD5, SRSF11, SORBS2, NOCT, WIPF1, KIF13B, CCNI, CCDC112, DLX1, ALKBH8, MEF2C, MMACHC, CELF2, TES, PTK2, MXD1, NAA50, PBRM1, CALHM6, CRIP1, ELOC, DCP2, PIP4K2A, MORF4L1, STOM, FAM133B, FER, PDE4D, LIMD1, THUMPD3, POLR3D, SCAF11, NR4A2, LEAP2, KDM4A, HES1, JARID2, EGR1, ST7, RANBP9, SMAP2, TEX44, PPAT, SLC38A2, LPIN3, ARF4, KDM4C, NPM1, ABTB1, SEC31A, PGM3, NRG1, SPATA1, DPYSL3, LSMEM1, TMED5, MBNL2, CEP68, CDC20, R3HCC1
Column: ADVS-9999-e78203-s002.xlsx-Sheet1-SOP_LAD_loss_SOP_BRD4

Genes (147): ZNF395, BTD, LRRFIP2, STK24, DPYSL2, PDLIM4, PFDN1, VXN, ATXN1, CUBN, LEPROTL1, MAP3K4, CCDC80, FRMD4A, KAZALD1, EBF1, BMP1, LZTS2, AGO2, BPNT2, DAGLB, LEPROT, NDUFV2, RREB1, ANO6, LAPTM4A, ATOX1, CAMK2A, TNIP1, CDK6, ITGBL1, OSBPL9, MIER1, CWC27, GSN, ASB1, PDLIM2, MACF1, PCDHGC5, TENT5A, DALRD3, MACROH2A1, RIPK2, IRAK2, YWHAQ, DNMBP, ANO10, KIAA1217, HIVEP2, NCOA7, TCF7, ABHD10, PXDN, HDAC7, PSD3, ST3GAL1, MSC, BOC, FAP, SLC4A7, SMIM3, FGF1, GNAI2, EML1, CDH2, SH3PXD2B, DHRS12, JAK1, FHL2, ANKRD28, SRP9, ETF1, SLC44A1, NAV2, ME3, CDCP1, GEM, PDGFRB, SLC25A51, GJA1, USO1, YAP1, ADAM17, AKNAD1, TNRC18, GSR, APBB2, ITGB5, NR3C1, SPRED2, DLC1, HRH1, STAM, UBE2D3, FEM1C, PPP3R1, SASH1, FAM171A1, CYTH3, HECTD1, ASAP2, TKT, ARMC9, ZSWIM6, CAPN2, AMOTL1, GPR183, EAF1, IRF1, CLIP4, PHLDB2, ENAH, MAP4, GADD45A, TSLIG2, BCAR3, ANGPT1, MTHFD2L, GALNT15, KIF13A, ZNF148, KYNU, MAP3K20, DUSP7, RAD23B, VGLL4, SLC39A14, LIMS1, CCDC12, CXXC5, ACVR1, DYNLT4, APBB1IP, NDST1, ADGRL2, GMPR, KLC1, HMGXB3, NEDD9, PJA2, AKIRIN2, ASPH, NT5E, ZZZ3, IWS1, SLC25A37, TRAK1
Column: ADVS-9999-e78203-s002.xlsx-Sheet1-SOP_LAD_loss_SOP_H3K27ac_SOP_BRD4

Genes (6): PRSS23, XCR1, EOMES, ABCA1, SPARC, BCAT1
Column: ADVS-9999-e78203-s002.xlsx-Sheet1-SOP_LAD_loss_SOP_up_SOP_H3K27ac_SOP_BRD4

Genes (5): ARHGAP29, FGF5, CXCL8, ITGB6, OSR1
Column: ADVS-9999-e78203-s002.xlsx-Sheet1-SOP_LAD_loss_P12_up_SOP_BRD4

Genes (14): CSF2, SHB, TGFBI, GALNT5, HEG1, CAV1, CAV2, GIPC2, DOCK5, TMTC1, PNMA2, CSGALNACT1, SLC2A1, FMN2
Column: ADVS-9999-e78203-s002.xlsx-Sheet1-SOP_LAD_loss_P12_up_SOP_H3K27ac_SOP_BRD4

Genes (5): RND3, LOX, TENM2, PALMD, ADTRP
Column: ADVS-9999-e78203-s002.xlsx-Sheet1-SOP_LAD_loss_P12_up_SOP_up_SOP_H3K27ac_SOP_BRD4

Paper: PMC13650031 (part 2 of 2)
